Paper: PMC13513129
Gene lists read by software from the paper's tables and supplementary files (Rummagene). Names were converted to human gene symbols, whatever the organism studied; row order is not kept.

Column: v1.xml-Table_1-Short_Name
Genes (11): ALPL, ANGPTL4, BGLAP, CAV1, COL1A1, FZD7, GAPDH, MT-ND4L, RUNX2, SP7, SPP1
